Paper: PMC11039690
Source: Rummagene, which extracts columns of genes from supplementary tables. Genes are given as human symbols even where the study used another organism, and not in the table's order.

Column: 41698_2024_585_MOESM1_ESM.pdf-2-TNFa_signalling_via_NF-KB
Genes (44): CCL20 SLC2A6 SAT1 DENND5A TAP1 PANX1 TRIP10 ABCA1 MAP2K3 CCL4 CEBPD TNIP1 CCN1 NINJ1 IL18 SPSB1 TNFAIP6 TNC TNFAIP3 HES1 PFKFB3 KLF2 TNIP2 BCL6 TNF MAFF CLCF1 EFNA1 CXCL10 SERPINB2 SPHK1 MSC GADD45B DUSP4 IL6 RIPK2 RHOB PPP1R15A PLEK GFPT2 NR4A2 PLAUR MYC DRAM1

Column: 41698_2024_585_MOESM1_ESM.pdf-2-Interferon_Alpha_Response
Genes (43): BST2 TRAFD1 C1S PSMB9 IRF9 ADAR HELZ2 OGFR DDX60 LY6E STAT2 EPSTI1 TRIM21 PROCR PSMB8 HLA-C IFIT2 IFIH1 MX1 IFI27 IFI35 RSAD2 CXCL11 PSME2 CXCL10 GMPR SAMD9L LGALS3BP ISG15 DHX58 IRF7 IFI44 IFITM1 TAP1 UBE2L6 LAP3 IFIT3 CMTR1 IFITM3 BATF2 RIPK2 USP18 IFI44L

Column: 41698_2024_585_MOESM1_ESM.pdf-3-IER5
Genes (37): SOCS3 TNFSF9 PMEPA1 IL1B IFIH1 TLR2 LAMB3 ICAM1 F3 CXCL2 OLR1 JAG1 CXCL1 PTX3 CSF2 NFKBIE GEM CEBPB CXCL3 EHD1 SERPINE1 BCL2A1 CCND1 DUSP5 NFKB2 G0S2 INHBA SQSTM1 CXCL11 CXCL6 PLAU IL1A IRS2 FJX1 IFIT2 AREG LIF

Column: 41698_2024_585_MOESM1_ESM.pdf-3-IFI44L
Genes (27): BATF2 MT2A OGFR IFITM3 IFI35 RNF213 HLA-DRB1 CMTR1 IRF7 XAF1 SOCS3 IFIT2 IFIH1 CFH FPR1 STAT2 CXCL11 LY6E LATS2 DHX58 IFIT1 ISG15 IFI44 HELZ2 IFIT3 BST2 ICAM1

Column: 41698_2024_585_MOESM1_ESM.pdf-3-IL1B
Genes (11): INHBA NLRP3 CXCL8 AQP9 OSM IFITM1 CSF3 CXCL11 CHST2 F3 DCBLD2

Column: 41698_2024_585_MOESM1_ESM.pdf-3-NID2
Genes (47): P3H1 FSTL3 COL4A1 CXCL1 MMP1 CXCL6 LAMA3 SPP1 PMEPA1 NT5E NNMT ITGA5 GEM COL5A1 PDGFRB COL4A2 TNFRSF12A FN1 LOXL2 PCOLCE MYL9 TPM2 GREM1 SERPINH1 LAMC2 TGM2 COL6A3 SERPINE1 POSTN COL5A3 INHBA AREG LAMA1 TGFBI VEGFC FAP MMP3 TIMP1 COL5A2 MMP14 DKK1 THBS1 CXCL8 PTX3 MFAP5 COL6A2 PVR
